Paper: PMC11789520
Source: Rummagene, which extracts columns of genes from supplementary tables. Genes are given as human symbols even where the study used another organism, and not in the table's order.

Column: idr-18-567.nxml-Table_3-Gene_Name
Genes (13): ESR1, FOS, IL6, JUN, MAPK1, MAPK14, MAPK8, RELA, SRC, STAT1, STAT3, TNF, TP53

Column: idr-18-567.nxml-Table_5-Gene
Genes (8): AKT1, MAPK1, MAPK14, MAPK8, RELA, STAT1, TLR3, TLR7
